Paper: PMC6191937
Source: Rummagene, which extracts columns of genes from supplementary tables. Genes are given as human symbols even where the study used another organism, and not in the table's order.

Column: mmc6.xlsx-Table_S6_EGFP-TUT4_EGFP-TUT7-Gene_names
Caption: the most specifically enriched protein with both TUT4 and TUT7 (Figures 5A and 5B; **Table S6**)  Table S6. Mass Spectrometry of EGFP-TUT4, EGFP-TUT7, and Control CoIPs, Related to Figure 5Analysis of the mass spectrometry results of EGFP-TUT4 and EGFP-TUT7 co-IPs (with in vivo DSP protein-protein cross-linking and without any crosslinking) and their relevant controls performed using MaxQuant software. In aggregate, following number of co-IPs for the indicated proteins were analyzed: 6 for EGFP control with DSP crosslinking, 6 for EGFP-TUT4 with DSP cross-linking, 7 for EGFP-TUT7 with DSP cross-linking, 6 for control EGFP/HEK293 FLP-IN T-Rex, 7 for EGFP-TUT4, 3 for EGFP-TUT7. Color-coded columns show: (i) normalized mean intensities divided by the detected protein molecular mass, (ii) specificities (i.e., quotient of normalized mean intensities divided by the proteins’ molecular mass in test and control co-IPs). Further, columns show how many times a protein was detected in the indicated sets of co-IPs. The remaining columns are parameters returned by the MaxQuant software as described in its on-line manual and Cox and Mann, 2008. The header of each column is presented in the following manner X Y_(Z)_S_(W)_L where X specifies the MaxQuant parameter, and Y_(Z)_S_(W)_L specify the co-IP conditions in the following order: Y – protein, Z – “DSP” indicates DSP cross-linking, not indicated if not applicable, S – NaCl concentration in mM, W – “RN” indicates inclusion of RNase A in the co-IP, not indicated if not applicable, L – the biological replicate within a series
Genes (1858): NUDT5 NSDHL CAP1 RCN2 OLA1 API5 LPCAT3 DRAP1 MACROH2A1 HNRNPDL MICAL3 CSTF3 NUCLEOLIN ASPSCR1 EMD PICALM HIGD2A ATP5PO MYO1C HARS1 CS XPO5 SFXN1 XPOT AP3S1 ANKLE2 UBE2L3 INF2 MRPS27 ZNF598 PPP1CA UBR4 KRTAP12-3 MOSPD2 PABPC4 IQGAP1 TOMM20 LSM2 AASDHPPT MRPL17 RBM25 MYO1B FLG NIPSNAP2 UQCC3 PGAM1 RPS19 ALDH3A2 LDHA NUP188 AKR7A2 SNRPC AGPS CSNK2B LUC7L3 HMGCS1 PSMB3 AQR MAPK1 HMSD RAB5C KRTAP4-9 PRPF8 SEC63 WARS1 NACA CACUL1 HBA1 SPTBN2 FAM32A ATP6V1E1 BCKDHA DLD ENY2 PRPSAP1 KIF5B MYG1 TUBB4A EXOSC3 LAMP2 PPP1R9B RTCB G6PC3 THOP1 PPP6R3 SFN RTN3 UBE2D1 KRT76 SNED1 ITPR2 PNN RIMS1 ADH5 MRI1 FARSB SRSF9 POLR2G FBXO46 NT5DC1 PRDX2 GSTM3 PSME1 ACADSB AKR1B1 TSR1 TRMT61A RAB8A ALYREF H3C1 ANXA6 INO80 PSMD2 ZNF326 TNFAIP8 GANAB EDRF1 RANBP2 PHGDH PFDN2 ABCB9 MRPS5 ACOX3 AARS1 ARF4 ATP2A2 RSPRY1 GAPDH PGRMC1 NME1 PARP12 TMEM33 ILF2 ASS1 HSPA5 SSB EIF2B5 RPL5 TKT SNX3 P4HB PPA1 DNM2 ZC3HAV1 HNRNPA0 CAPZB CHCHD3 RFC3 IGF2BP2 SNRPD1 PAPSS1 CFL2 CSDE1 IARS2 KRT34 BTN1A1 SPCS2 RPN1 AK1 KRTAP3-1 CCAR2 DDX47 ERP44 POR KRTAP1-1 CASP14 TPI1 SNRPA GRSF1 SF3B6 ARG1 MANF PTBP1 PFDN5 PRDX5 NDUFA11 HNRNPK DSC1 EIF3D PRDX1 GRWD1 LRCH2 WBP11 TARDBP GOT1 MAT2A GAK MYBBP1A AIMP1 HSF1 AFDN GINS3 RPS20 MSN WDR83 POLR2C KPNA3 SSBP1 MACF1 BLMH DDX39A ZNF587B TMEM97 GRB2 ANAPC7 EPB41L3 TIMM50 C1orf35 TRA2B SERPINB5 ABLIM1 RPL4 KRT77 CNN2 IPO8 MBD3L2 RPS13 DYNC1I2 MRPL48 MCM3 AIP BAG2 TELO2 ADAR PDE2A SKIC3 RPL18A GNAI1 PPP2R2A ACAT2 NUDT21 CLPB RRM1 ORM2 KPNA6 POLR2H HADHB SOD1 BZW1 AP3D1 EPB41L2 DNAJA3 SEPHS1 C1QBP FUBP3 RPL17 SLC25A17 IGF2BP1 CIAPIN1 DNM1L CWC22 FEN1 RBM22 COPS3 GAR1 DNAJC8 KCMF1 EEF1B2 RAB10 ARPC3 SLC15A2 RRP12 FASN ATP6V0D1 TBCA PSMD7 RNPEP GPS1 MAPK3 KCTD12 CFAP298 IK CANX NAA15 SNRPB2 EXOC1 SMS RPUSD4 GDI2 DLAT PMM2 TBL2 ATP5F1C PRMT5 CNPY2 PAXX PDHA1 ADRM1 DFFA LZTS2 GNG8 SUPT6H ALDH9A1 SPRTN PABPC1 VWA8 MAT2B ARL3 KTN1 LYPLA1 USP11 COPG2 BYSL KRTAP3-3 HAGH PAFAH1B3 LAS1L LSG1 XRCC6 SEC61A1 CAPNS1 GBP1 TMX1 DCD ORM1 NAXE KRT9 COPB1 GSR KDM3B ARPC1A LYZ TUT4 LONP1 HSPA6 MRPS16 RBM8A ZNF407 YWHAZ UGGT1 TSNAX HSP90AB1 SAP18 SRPK1 FANCD2 PDIA4 HINT1 STAU1 NDUFS4 ACTN4 YWHAH SF3B4 MCMBP ILKAP RPL35A EEF1E1 SHKBP1 DHX15 TAF9 EDEM2 MRPL23 PRKCSH MRPL37 AHNAK GTF2I PAPPA2 CAND1 CDH2 RO60 DDX17 HSPD1 DTD1 ELAC2 ANXA11 TALDO1 RBM3 LUC7L2 TSLIG3B GIMAP8 SF3B2 PITPNA HNRNPH1 TMOD3 U2SURP PLEC ALDH2 DDX41 CCT7 EIF3E VAPB COXFA4 PCNP CCT3 IARS1 EIF2B4 VDAC2 UBA52 PDLIM3 NOSIP TFG ATP5F1D USP14 RRP1B ITPR3 WDR18 ACBD5 RPS4X PFN1 KRTAP12-2 PAIP1 PFAS NANS KRTAP1-3 UBR5 DHX29 LMNB2 S100A3 PPP6C LUC7L SBDS MRPL43 PLS1 CAPN2 DDX21 YWHAE POLR2B PRPF6 APOA1 OR4D11 ACOT8 SMC4 EIF1 MRPL24 CACYBP EWSR1 PTGES3 SUB1 SAE1 PEX14 DHRS7B EIF2AK2 A2M MRPS10 RAP1B EIF3J PSMD12 PSMC4 MESD PGP RPS8 GNL3 RPL27A MTPN RPS18 TFIP11 TPRN PRMT1 UAP1 KRTAP4-2 AP2A1 CCNT1 NCBP1 YRDC RPLP2 UQCRC1 SF3B1 CDK2AP1 CYB5R3 GIGYF2 TXN SDCBP MS4A10 MEPCE FSCN1 DCXR HSD17B4 TOP1 SNX17 CTNNA1 ACAD11 HNRNPH3 CREB3L1 TTN KRT16 MYH10 CALML5 VDAC1 TUBB6 COPA SQSTM1 PDAP1 XRN2 GLUL PYCR1 FUBP1 CPSF6 RMDN3 KCNK1 RPL13 PURB STT3A YBX1 RUVBL1 SKIC8 EIF4A1 ACBD3 IPO5 BSG RAB18 SRM ATAD3B NUP85 EEF1G MED15 DDRGK1 RAD23B PSMA1 PDHB DYNLT1 PSMA4 KRT13 MRPS35 RPL34 TLE3 FLOT1 OASL TWF1 MBP IDH1 PSMA2 PSMC6 HNRNPAB ADSL ACP1 COPS8 HRNR CARM1 ASH1L KRT5 LRRC15 RPL11 SART1 CDC23 H2BC26 MYH9 ABCD3 RPL38 UBE2T MATR3 LSM14A STMN1 NPLOC4 ATP6V1A POLD2 NUCKS1 SACS GSTP1 RPL13A UBE2M MRPS23 COX4I1 PMPCA KRT32 PQBP1 SKP1 COPB2 FAM184A DOCK11 CDK2 PTPN13 NDFIP1 PNMA2 ECH1 USP10 GMPS TTR MRTO4 HSPBP1 PPP2R1A RPL7A CHLSN RPL6 CCDC124 TRAPPC3 RAB7A RPA1 COPZ1 PRPF3 TRUB1 RPL28 HSD17B12 CHAF1B KRT35 TOR1AIP1 KIAA1671 ATP5MG CCDC6 PYCR2 CRABP2 SCP2 KHSRP LMNB1 LDHB APEX1 HSPH1 MRPL21 KRTAP12-1 XIRP2 H1-0 NOP2 BUB3 LMO7 CDC73 SF3B5 ALDOC SPECC1L NHERF1 ATPSCKMT KRTAP4-1 BTF3 FBXL4 NUDT19 CSK RBM12 DDB1 TF PAXBP1 IPO11 AP1B1 MYO6 POLDIP3 H4C1 GTF2F1 PHKA1 USO1 FLOT2 MRPL2 SRPRB MAPK15 CHD4 SRP72 ABHD10 FXR2 SAP30BP MCM6 SUGT1 PSMD8 SET ABCF1 TSN STX7 SEC24C COPS2 HACL1 PRDX6 PPP1R9A KRT81 LANCL1 RPL32 PARK7 CORO7 SIPA1L3 SNAPIN LIG1 HNRNPA2B1 USP7 RNH1 GNPAT SYNCRIP ARPC1B PTPN1 NPC2 ANP32E ALDOA LYN ABCE1 DBT PFDN6 S100A13 COPS6 TP53 INA CPNE8 VCP ECPAS AK2 MTDH EFCAB3 PURA MRPS14 KRTAP10-12 MTX2 RPL36 DCAF13 VCL PIK3CA OAT EIF5 EIF6 BASP1 ACTL6A SRRT RPL10A MPRIP PKM IDI1 WDR26 PPME1 YTHDF2 FLNA UBE2N PGAM5 EMC1 ARL1 MRPL10 SRP54 WDR6 GART HSPE1 HNRNPR TIPRL PRPSAP2 TUFM EEF2 MRPS18B NDUFS8 PLOD1 KRTAP24-1 IMMT RPL24 AP3B1 ASNS C8orf33 UBE2I SAR1A HSPA8 LGALS7 MARCKSL1 RPS23 MRPS11 UPF1 EIF3B DNMT1 PKP1 PDLIM1 CDSN CLINT1 RPL31 TMF1 PSMC1 UGDH PSMF1 NOL7 DSG1 MPI GEMIN4 RPS16 CDK4 ADSS2 MRPL16 RBBP4 ACAA1 DUT ISOC1 ZW10 MSH6 MYL6 H1-2 SEC23A KRTAP13-2 G3BP2 FBLL1 CACNG8 MRPL32 DARS2 HSDL2 DPM1 MCM2 H1-10 GBA1 RPL7 MTAP SHMT2 FLG2 RPL35 SUPT16H PARD3 RPS3A HNRNPF PRP4K SCAF11 SPTAN1 SLIRP OTUB1 PGM1 ECHS1 KRTAP10-11 TMCO1 IDE PTPN11 SLC25A19 PHYH PHPT1 PSMD14 SNW1 BAX NUP133 SYNE1 PCBP2 SNRPD2 TXNDC12 DHX30 TUBGCP3 ACADM YTHDC2 KPNA4 LGALS3BP SACM1L MCAT IPO7 PRPF40A SF3A2 LYAR LPCAT1 SEC61B SNX5 ALDH7A1 PES1 GNG5 HDGF S100A14 ANXA7 GATD3 TUBB CALD1 MCM4 HNRNPM MT-CO2 SRI APIP TXNDC5 RPS12 DAD1 KRTAP9-3 HNRNPA3 KRT14 NUTF2 BZW2 ZRANB2 SNRNP70 SUMO2 DKC1 PBK KRT19 APRT GTPBP4 PFN2 MIF STMN2 TCEA1 RIOK2 GYG1 TECR ALB NSUN2 TDRD6 WDR77 RPS15 RAD50 PNP DDX1 PAICS SMC2 MRPS31 ISYNA1 KDM1A UBE2K KRTAP4-6 GNB1 H3-3A DCTN2 IDH3B CPSF7 DNAJC9 RPN2 GBF1 GCN1 MRPL39 KPLCE SPOUT1 RPL30 PTPA PPAT CBX3 KHDRBS1 ARPC5L HSP90AA1 CPVL DYNC1LI1 VRK1 VIM TPM3 SF3A1 JPT1 DECR2 EIF2S2 HNRNPH2 FIP1L1 PLEKHG3 GLRX3 TRMT112 CCT5 CLTC PFDN1 DFFB LONP2 IVD TCAF1 TGM3 SNRNP27 ARCN1 KIF14 ANP32B MRPS34 KRTAP1-5 SMN1 PSMB5 COPE CKB PSMA3 NUMA1 FAM217B TRIP13 ERP29 RCC1 SLC25A1 SERPINB6 DHFR GPD1L DBNL PTGR3 FAF2 PSMD9 HAL SORBS1 CCDC18 ZFP36L1 SNRPE EIF4A3 ALKBH5 GYS1 RUVBL2 CAPRIN1 BTF3L4 YME1L1 NDUFS2 FLNB RBM39 DDX56 PGM3 AP3B2 PSMD3 TMPO PIK3R2 EIF4G1 MRPS25 FARSA PDS5A CAV1 FECH AGK AP3M1 RAVER1 SEC23B MOV10 PPIG NUP153 TLN1 MAPRE1 NAP1L1 YAP1 C3 GEMIN5 FKBP5 SMCHD1 SEC23IP NIPSNAP1 SCML1 SMC1A ZFP3 HADHA DICER1 CORO1B LRRC59 ACO2 EFHD1 UCHL1 OSTC EPM2A GLO1 GTF2F2 UBE2S RCC2 NUP107 LIMA1 CYB5B SLC16A1 KRTAP4-3 TBC1D4 SCO1 PSMD4 RPL23 ELP1 CHMP4B ESD DDX6 KIFBP ANK3 PDLIM7 CFH RTRAF UFL1 TARBP1 RPL18 NDUFS3 PCNA NPM3 SREK1 ETF1 WASHC4 ACAA2 QDPR NPEPPS THOC6 DYNC1H1 MTREX CROT MRPL41 RPS5 PPIA CCT4 SDS UBXN7 SURF6 RTN4 CFAP20 MARCKS DIS3 ATIC VDAC3 NSF RFC2 HSPA4 EIF2B3 EIF3I PSMC3 TMEM43 VPS26A MYO19 NUP155 PDXK DPYSL5 RPL21 SEC61G MRPL49 TPT1 KHDC4 NCBP3 ATP1B3 FABP5 FANCI CCDC47 PSMC5 RRN3 EIF5B GAB4 PRDX4 FDFT1 SND1 CP LSM14B KRT6B RPS9 LARP7 LIPA CAT DDX5 SF1 KPNA2 NFKB2 MCCC2 KRT33B ARGLU1 RPS7 HDLBP ACOT7 ARHGDIA ACTB SMYD3 PRDX3 NSRP1 TMA16 KRT18 VAT1 DNAJC7 PCM1 PDCD4 NOL9 VPS29 CLPX YARS1 SRSF1 PPIB SNX2 HSPA9 ATXN10 DNAJC10 PARP1 VBP1 ZC2HC1B PDHX SYAP1 COPS4 PLS3 SYF2 CRYBG3 NASP TAF15 CSNK2A2 RPS3 SNRPG GNAI3 NHP2 SLC25A11 GLA PDIA3 LARS1 EIF3A TTLL12 BCAS2 CCT8 MRPS6 MDH2 IQGAP2 HSD17B10 RPS11 RPL27 ACTG1 HMGB2 PEX3 HPRT1 GDI1 S100A8 MRPS9 POLR2E GM2A UMPS TRIP6 MRPL4 AP1G1 OR14K1 POLRMT SEC13 SERPINA1 PNPO NEXN POLDIP2 RPA3 RAN SLC1A5 EBP SSR4 HMGB3 METTL1 FKBP8 EIF2S1 CNDP2 HEMK1 UBLCP1 ACTBL2 TUBB4B SNU13 ARL6IP4 PPP1R7 LARP1 IDH3A DAP3 RACK1 SUGP2 BCCIP HACD3 NUP210 CKAP4 EIF3G RPS29 BRIX1 ANP32A CSNK2A1 DAZAP1 PA2G4 ANKRD52 ESYT2 PSMA5 PGD PHB2 LMAN1 MRPL44 RP2 HSPB1 MDN1 IRS4 UTRN PSMD1 CDC5L S100A9 ENAH LYPLA2 RRAS2 NOP14 ENO2 ERICH6B ATAD3A ZMPSTE24 ACLY KRTAP10-8 ETFA RPL36A TCERG1 S100A7 ALDH1B1 LSM4 ACACA PIK3C2A EIF4EBP1 EPPK1 DDX46 CWF19L1 EFTUD2 CLTA TWF2 TRMT1 KRT37 RPRD1B MPST MRPL22 RPL22 NUP160 TJP1 KRT83 DBN1 TPM4 NUDT12 KRTAP19-5 XTBD1 MCM7 ACAT1 MRPS2 SUPT5H KRT10 RPS25 RIMOC1 UBL4A HEPHL1 KRT4 DCTPP1 POLD1 NARS1 SETDB1 OGDH STRAP PRPF19 NPM1 TNPO3 KRT31 GLOD4 PDCD5 MAP1B PTMS CALU CEP290 USP39 PFDN4 RRS1 PLCH2 AMOT RMI2 DCTN4 TRIM28 LTA4H GALK1 KRT8 ACSS2 TBCE MAP7 ARHGEF7 PKP2 YWHAB CNGA4 SVIL CHERP PRKDC SRGAP2 AP4M1 LRRC40 SLC25A25 PPP1CB RSRC2 HNRNPL RPL23A PSMA6 CCDC59 PDCD6IP POLR1C KRT33A PSMC2 GK2 YWHAG NAA10 COLGALT1 KRT80 SON CRKL ME2 PPIF ELOB ARPC2 PGLS DMKN DNAJA2 LETMD1 SLC25A3 JUP CMPK1 TMED10 NUP205 RPL10 HABP2 COMT CALCOCO2 TOM1 CISD2 CPNE1 PDLIM5 HMGCL SNRPD3 UBA1 RPL14 ACIN1 RBBP7 PABPN1 LRCH3 LRCH1 GPATCH8 SRRM1 TRA2A ATAD1 FTO RNASEH2B VAT1L PCBP1 DIAPH1 VPS35 TYSND1 CTNNA2 SPRYD4 YBX3 PGK1 RAB40C MICU1 SRP14 CUL2 RPS14 KRT86 GSN TSFM MRPS7 NOC4L KRTAP26-1 DPYSL3 NELFB BCLAF1 GSTK1 PCBD1 FUS GOT2 PDCD6 FKBP4 PSMB4 RPL8 NUDC RPL12 TES TXNRD1 TOB2 RPL15 PSME3 PSMB2 PTMA KRTAP10-5 KRT6C STOML2 SCIN XPO1 KRT1 FAR1 FHL1 SRP9 SRRM2 DMAC1 PDCD10 PPM1G ILF3 TOMM22 MSH3 MRPS22 ALDH5A1 ACOX1 NCAPG CFL1 RPS15A HP STAT3 WDR87 MMS19 SRP68 TXNL1 TARS1 EIF4H DHCR7 POLR2L DDOST HSPA4L ITPRID2 EDC4 RAB14 IMPDH2 PPP6R1 CPSF4 EIF3K FN3KRP RSL1D1 CALR SERBP1 MRPL47 COPG1 MRPL9 SBSN MRPL55 EPHX2 PSMD11 PIN1 MRPL38 SETBP1 ENO1 UBAP2L FDPS MYO18A HADH CAPZA1 NUP93 RPL19 SOWAHA TFAM PPP1R12A CD2BP2 DEK GINS1 HSP90B1 PAPSS2 SRPRA MRPL13 THUMPD1 CIAO2B KRT38 KRT40 ALDH18A1 TUT7 TFRC MRPL34 RFC4 TEX10 ELAVL1 COG3 HUWE1 CNP RPL29 RANGAP1 CAD PSMD13 FBXO22 KIF20A TERF2IP ARHGEF2 TUBB2A EEF1A2 RPS27 IGF2BP3 ATP5MK LSR KLC1 SPECC1 HNRNPUL1 AAAS TCP1 NUBP2 CPNE3 CTPS1 FARP2 CLIC1 SCO2 KRT26 UTS2 CBR1 MYO1D SLC3A2 PHB1 MTHFD1L GPI GOLGA4 LRPPRC SNRNP200 DPYSL2 CHTOP EXOSC10 DSG4 ACTR3 CNOT9 RBM42 RPS6 MSH5 CNOT1 NONO SERPINA11 PUS1 PMPCB SNRNP40 DDX42 ATP5F1A SORD PDIA6 INPP5B SLC27A2 KRTAP11-1 PSMD10 ANXA4 UQCRC2 PIN4 GINS4 DNAJB1 RAB21 NEFL AGTR1 GSTO1 CDK1 HCFC1 HSD17B2 IPO9 TRMT6 TARS2 TUBAL3 PEPD PEF1 IQCB1 SCAF8 AKAP8 SLC25A5 PSMG1 HEBP1 KARS1 ACTR10 CALHM4 REEP5 CBR3 SMU1 CHMP1A ALDH16A1 SNRPA1 RBP4 SEC16A GNAI2 EHHADH NAA38 DNAJB11 EPRS1 HDHD5 POLA1 ARHGEF1 ATP5F1B IL36A TGFBR3 FYCO1 VAPA SCRIB TCOF1 RBX1 SCAF4 NEU2 CAPZA2 UBA2 COX5A MSH2 ATP5PB RPL9 TRAP1 STUB1 G3BP1 SDHB USP5 AHSA1 WDR1 CSE1L CCT2 TIMM13 PUM3 XPO7 FAU PSMB6 SRSF5 SRSF3 RANBP1 MDH1 MTHFD1 CSTB PSMB1 TUBB2B SEC24B IPO4 AFG3L2 CCAR1 KRT78 SRP19 FBL RPS28 COASY EXOSC6 ISOC2 ESYT1 RPS21 EIF3M TBC1D2 KRT82 DOCK7 CKAP5 PPIL1 GNG12 PSAP CTTN RANBP3 ADK CCNB1 RPA2 MAP4 SNAP23 DSP SRSF6 FLII U2AF2 NSFL1C PLP2 MAP1S ATP5PD YWHAQ RPLP1 DDX20 NCAPD2 CORO1C MRPS21 KRT36 SNUPN KIF11 AMT CCDC50 KPRP GPKOW DSG2 NGDN DRG1 AP2B1 CIRBP UBA3 ARF5 GTF3C5 EZR HDGFL2 FAM120A ADAM22 MFAP1 RCN1 PDCD2L PTPMT1 TMA7 OXA1L SPTBN1 AIMP2 SSRP1 PNO1 PLRG1 ATP1A1 KRT85 SLC25A6 PCMT1 LAP3 LMNA KRT2 EIF3F LBR PSAT1 ACTR2 SLC25A13 AHCY ETFB GTPBP1 LIAT1 RBM14 TRIM25 RARS1 HDAC2 HAX1 PRSS3 KRTAP13-1 RPL37A ERH PSMD6 FKBP3 PPIL4 CCT6A PAFAH1B2 XRCC5 PTCD3 BANF1 FAM50A KRT6A TIMM44 DPP3 TRAF6 SEC22B SASH1 AGL LRRC47 UBXN1 PPP4R2 CORO2A OSBPL8 GPHRA ZNF207 RBFA LGALS3 MRPL46 PUM1 RHOT2 H3-7 NOP58 EDF1 SMC3 HNRNPU MDK RPS2 CRACD MSI2 SF3B3 NUP98 SMARCA5 PFKP RBM17 EBNA1BP2 MCM5 AKR1A1 UFD1 NDUFB11 SERPINB12 CALML3 PITPNB FIBP PSMB7 HAT1 EIF4A2 ATM HMGA1 SRSF4 PELP1 ESRP2 ANXA5 CYCS RPL3 DLST VARS1 EIF4B MRPS28 ACTN1 LASP1 CTNNB1 TPR VSIG8 LYPLAL1 DSTN RECQL PECR WDR4 FH ZCCHC17 LCP1 SRSF7 PSIP1 PREP MRPS26 TJP2 ECI2 THRAP3 CTNND1 CPSF1 PGM2 PGRMC2 NDUFS7 CSRP2 PSPC1 EPB41 DHX9 SUMO1 PFKL RALY DCAF7 MRPL28 DNAJA1 THOC2 TOMM7 SPC24 CASK RASSF6 COPS5 BID NOLC1 EEF1D STIP1 SF3A3 SDHA TTC21B DDX18 SNRPF NDUFA10 KPNB1 KRTAP4-8 KRTAP3-2 PALM2AKAP2 SERPINH1 SAMHD1 KRT39 COA3 OGFR TNPO1 HNRNPD RAD23A PSME2 PCID2 NELFE CDC37 ELAVL2 MYO5A NDUFAF3 BLVRA ALG1 SFPQ CDC42 PEBP1 BCAP31 RPS24 TOMM70 KRT17 TAGLN2

Column: mmc7.xlsx-Table_S7_EGFP-MOV10_co-IPs-Gene_names; mmc7.xlsx-Table_S7_EGFP-MOV10_co-IPs-Gene_names_1
Caption: detected TUT4 by LC-MS/MS and TUT7 by a western blot (Figures 5C and S5H; **Table S7**)  Table S7. Mass Spectrometry of EGFP-MOV10 and Control CoIPs, Related to Figure 5Analysis of the mass spectrometry results of EGFP-MOV10 co-IPs (with in vivo DSP protein-protein cross-linking and without any crosslinking) and their relevant controls performed using MaxQuant software. In aggregate, following number of co-IPs for the indicated proteins were analyzed: 5 for EGFP control with DSP crosslinking, 7 for EGFP-MOV10 with DSP cross-linking. Color-coded columns show: (i) normalized mean intensities divided by the detected protein molecular mass, (ii) specificities (i.e., quotient of normalized mean intensities divided by the detected protein molecular mass in test and control co-IPs). Further, columns show how many times a protein was detected in the indicated sets of co-IPs. The remaining columns are parameters returned by the MaxQuant software as described in its on-line manual and Cox and Mann, 2008. The header of each column is presented in the following manner X Y_(Z)_S_(W)_L where X specifies the MaxQuant parameter, and Y_(Z)_L the co-IP conditions in the following order: Y – protein, Z – “DSP” indicates DSP cross-linking, not indicated if not applicable, L – the biological replicate within a series. All co-IPs were done with addition of RNase A, followed by washing with buffer containing 500 mM NaCl
Genes (1236): MATR3 HMGA1 RPL22 IDH1 SDHA ARL6IP4 CALU CACYBP HSPA5 NOP2 RPS5 ESRP2 PSMF1 AHCY CAPNS1 RPL23A PRMT1 VIM DTD1 FARSB XPO1 TNPO2 SRRT ILF2 RPS28 DDX42 P4HB RPS21 PHB2 CDSN RRM1 CFAP298 TXNDC5 PSAT1 ACBD3 RPS3A RNASEH2B ATIC TBCE DNAJC8 RCC1 KRT5 UFD1 WASHC4 HRNR UCHL1 FLNB CWF19L1 KPNA2 MYBBP1A SLFN11 CUL3 RACK1 RPL36A HSPA9 PTMA KCTD12 FTO NDUFS8 ATP6V1A PHGDH EIF3I EFCAB3 SNRPD3 PFKL MTDH SNRPE CORO7 GINS3 PA2G4 PSMD9 PDHB ALDH3A2 RPA1 CCAR2 TRMT6 UBAP2L TFRC RPL28 SRSF4 CDKN2A APRT ACAT1 PSMC3 DCTPP1 TMED10 HNRNPU SLC25A1 ADK LBR ATP5PD RASSF6 TSN LMNB1 EIF3D UBE2M GPKOW DHX9 HSPE1 RPL23 SNRPF SEC24B SFPQ MRPS27 EPRS1 ORM2 HSPB1 EIF3F PARK7 MTREX MAT2B CHMP4B XPOT RPL24 NSDHL PURB PRMT5 PHB1 UBXN7 RBBP7 GSTO1 MRPL34 CDK1 TRAPPC12 UBE2T FLG2 TRMT61A ANKLE2 AK2 PYCR2 PBK PDIA6 NPLOC4 HSD17B12 CNPY2 IPO11 MSH6 ERH FER PRDX6 RPL13 MCM7 PAICS SF1 H3-7 CKAP4 HSPD1 SORD SMC1A SNRNP27 SLC3A2 RPS10 GAR1 PDCD10 PCNA SRSF5 USP14 PLS3 IARS1 GINS4 HNRNPA2B1 MRPL2 UGGT1 RPS14 CPSF4 UQCRC1 KRT4 HNRNPDL FIP1L1 GTF3C4 DPM1 MSH2 PSMB5 LIG1 SAMD4B TRAP1 HABP2 RPL4 CCDC9B ATP5F1A KRT16 EIF4H POLR3B SRM RUVBL1 USP9X SPIN4 DBNL MDK SRSF3 OTUB1 IDH3A PRKRIP1 GOLGA4 DNAJC7 TCERG1 ATXN10 DPP3 RBM42 HNRNPL NUDC KRT10 TDRD9 CSNK2A1 LPIN3 GMPS IDH3B S100A14 PGRMC1 RPS15 PITPNB TALDO1 API5 NUP155 NPM3 GAPDH TMX1 LASP1 PSMA5 LMNB2 ATP5MK DLAT HNRNPA3 DPYSL3 PHYH SFN ALDOA CLIC1 PPP2R1A IVD UQCC3 KPNB1 UBE2S AIP LRRC47 C9orf43 CFH MRPS2 CAD EIF3M SCP2 HCFC1 BSG TXNL1 RCC2 SPTBN1 PGM3 ADRM1 VAPA ENO2 TARS2 TAF5 USP7 EIF4B RPL21 LARP7 CNGA4 DNAJA3 SRP9 PPP2R2A AKR1B1 SERPINB6 FUS CANX SET TPT1 GDI2 TBCA DYNC1H1 IPO7 PABPN1 UBA1 STAMBP EXOC3L4 RPL38 HNRNPH3 PPIA COASY RBM25 ATM ANXA6 PUF60 RPL30 PARP1 YBX1 THRAP3 RECQL ZRANB2 ALG1 RPL14 SMS LONP1 EIF3A IMPDH2 FKBP4 TXNRD1 PDIA3 LYAR CCT3 DNAJC10 PSMB3 ADH5 PREP PAXX SAP30BP CIRBP IGF2BP1 PTMS FIGNL1 EPM2A DIS3 ORM1 PRDX1 RPS11 ILF3 OGFR UBXN1 MRI1 GANAB RPL27A SF3B1 OXA1L SAE1 MRPL37 ESD HSD17B4 PDXK MAPK1 FRG1 DCXR MRPL43 HEBP1 MCM6 ZW10 SRP19 MAPRE1 EEF1D UBE2K EIF3G YWHAE SRRM1 NUBP2 MCMBP PUS1 UBA3 ASS1 STAU2 PNPO RPL12 ARL3 SNX2 ACTR2 ALDH9A1 STT3A RPLP1 PMPCB PTPN1 AK7 SERBP1 IP6K3 CFL1 RPRD1B RFC4 VPS35 FABP5 PCNP PKP1 PIN1 TCEA1 LUC7L2 ESYT1 MRPL4 PDHA1 RPL6 TUBB6 ACLY EIF3B AHSA1 CD2BP2 GPD1L HINT1 PUS7 BLMH SRPRB LIPA SUGT1 TAF9 TCOF1 TRIM25 EXOSC6 ENO1 CPNE1 MPI CAP1 FLNA TF ACAA2 PSMA3 NELFB CTPS1 TMEM33 SNRPA1 PDCD5 ARF4 SEC23A PEPD PDIA4 CPNE3 YWHAG PAFAH1B2 LMNA PRDX4 SEC13 RAB7A GSR C1orf35 EEF1E1 DHRS7B RPL34 RPS29 YWHAB EIF4G1 NOP58 PPA1 PSMB1 XPO5 CSTB SACS FUBP1 COPS8 LTV1 PTPN11 ECI2 MTHFS CAPZA1 LARP1 CHMP5 SRP68 TAF15 RPL13A SNRPG ATP2A2 HMGB3 GOT1 NANS SYAP1 SLC25A25 BAG2 NOSIP DHX16 KRT78 ANXA7 NME1 PSMD13 SND1 ANXA5 APOA2 ATXN2L FSCN1 AARS1 HAT1 IDI1 COPS3 NSUN2 ACO2 ATAD3A KRT2 MTPN NACA HSD17B10 HMGB2 STOML2 LARS1 SCO1 DOCK11 NSF PSMA6 RBM17 CS VDAC1 PDLIM3 NUCLEOLIN FN3KRP PGAM5 RPL37A NXPE1 TOP1 NASP RPL7A RSRC2 TUFM EIF2S1 FEN1 PPIB SEPHS1 ALYREF AGPS CARM1 TPI1 ACOX3 DDX56 HNRNPD CBX3 PSMC4 KARS1 PABPC4 PAPSS1 C1QBP ETFB LARP4B UBE2V2 DFFA PGM2 ZFP3 RAB10 SBDS GPATCH8 TKT SF3B3 PDCD6IP FAU EDC4 GTF2F1 MARCKS UBE2L3 MTHFD1 KCNK1 CBR3 GDI1 CP ZCCHC17 ISYNA1 TERF2IP CLTC TNPO1 PSMC1 RNH1 RAN PSMB6 KRT1 RPN1 COMT PNP DDX6 RPL35A NUP205 RPL11 LONP2 TRA2A PTGR3 CORO1C IGF2BP2 DCD EEF1A2 NME4 POP1 RB1CC1 ASNS TMEM131 AIM2 KRT14 GRWD1 RPL31 RAVER1 VAPB LRRC40 TSR1 PGD PSME1 WARS1 LSM14A GPS1 HPRT1 PSMG2 EXOSC3 ATXN2 TRUB1 BTF3L4 DHX15 RPL8 LSM3 SLC25A3 SSRP1 ANP32E COPS4 KRT8 CCT7 CTTN ADSL NOLC1 PSMD2 NT5DC1 TSLIG3A TUBB4A SF3B2 TAGLN2 RBX1 EIF6 G3BP1 UQCRC2 RTRAF ACP1 KRT19 NAA10 SNRPD2 PSMC5 PACSIN2 PSMD12 ARPC3 NDUFA10 AARS2 ABCE1 SLC16A1 CALR RPS12 PKN3 SREK1 SPTAN1 MIF TEX10 DDOST IPO5 WDR83 MOV10 STMN2 AKR7A2 TUBB RPS15A SRPRA RPL17 PES1 SHMT2 STMN1 XRCC6 GBA1 HSPA4L DLST RPS24 KIFBP TPR SNRPC RPS18 XRN2 AP3S1 LRPPRC ENY2 UGDH HNRNPUL1 KRT13 TRMT1 COPB1 AIMP2 H1-10 RPS20 NUDT19 PPIL4 ATP5PB CRKL RPL19 ACAT2 HMGCS1 ISOC1 THOP1 MRPS34 HNRNPK DLD PGM1 PFKP NHP2 EZR HSD17B2 VARS1 IRS4 RPS8 GINS1 GOPC PFDN2 MRPS23 KIF5B SMARCA5 PCBP1 STIP1 DNAJC9 IPO4 RNPEP ELAVL1 VPS33A PRDX2 LYPLAL1 RPL18A RANBP1 NONO PSMD4 CHMP1A CNN2 FECH PTBP1 DNAJB1 RPL27 GYS1 SRI RBM14 PCBD1 SNRNP70 TTR RSL1D1 PRKDC PSMD11 SEC22B DUT PCBP2 RPS9 PRPF8 H1-0 TSC1 GIGYF2 CDK2 IQGAP1 CSK RBP4 APEX1 GLO1 CPSF7 PAPSS2 IDE DNMT1 EPB41L2 MYH10 RFC3 DECR2 BZW2 UFL1 HDGFL2 SLC1A5 APOA1 EEF1B2 RMI2 GNPDA1 THUMPD1 DSG1 BRIX1 RPLP2 DNM1L GCN1 PTPMT1 NSFL1C CDC37 PCMT1 PECR CISD2 RPS2 RPL18 SRP14 HAGH SERPINA1 CASP14 PITPNA GNL3 RBBP4 PSMC6 ETF1 PFN1 SYNCRIP RPL32 RPA2 CNTLN NAA38 HNRNPAB CSNK2A2 EEF1G H4C1 HADHB PDS5A WDR77 HARS1 WDR1 VCL RPS7 G3BP2 HDLBP CKB CAPRIN1 NHERF1 KHSRP FBL DR1 FKBP5 GNPAT ALB BCCIP ASH1L U2SURP EIF5 SSB PSMA1 PSMD3 CNN3 EHHADH KDM3B PDCD6 TARS1 RPL36 TSLIG3B PRSS3 XRCC1 RBM8A MYG1 PRPF19 HNRNPF YWHAQ DDRGK1 RPN2 CCT8 U2AF2 FDPS GYG1 ELAVL2 SF3A3 CAT TRIR RO60 SRPK1 ATP5F1C SNRNP200 FAM50A GLRX3 VWA8 VDAC2 DMKN ALDH7A1 DEK EEF2 CCT2 PPP5C KPNA3 PSMD1 PSMD14 BCAP31 NCBP1 JPT1 CYB5B STX7 TTN MCCC2 BANF1 PSMB4 FARSA PTPA POLA1 SRSF6 CORO1B COPB2 GLOD4 RANGAP1 PEBP1 MTAP WDR4 YWHAH CSNK2B PRDX5 TRIP13 SLC25A5 UBLCP1 IGF2BP3 MCM5 ACAD11 METTL1 CHAF1B DDB1 PPME1 TIMM50 ELAPOR1 RPL35 PSME2 GSTK1 CSE1L CALML5 SNRPA CHERP GTF2F2 HSPA14 PSMA2 EMD PPP1R7 MEX3A ACTL6A EIF2S2 RPL3 C3 RPS6 MRPS9 SAP18 CBR1 KATNAL2 SAMHD1 NUDT12 SNRPD1 HACD3 LRRC59 AASDHPPT RBM3 EDF1 HNRNPA0 RPS13 DAZAP1 MSI1 KRT9 STAT3 ACBD5 RPA3 PAXBP1 POLD2 VRK1 ALDH16A1 IMMT NUCKS1 UAP1 YTHDF1 COPS2 LSM2 DCUN1D5 ARG1 NUFIP2 TUT4 PEX3 DPYSL2 ZFP36L2 GRSF1 FAM120A MANF HNRNPR KRT6A TMA16 FASN PTGES3 ALDH1B1 DNAJA2 CNDP2 PEF1 DDX41 PGK1 ALDOC SKIC8 TRA2B JUP SMC4 DFFB PSMD8 STRAP UTS2 ELAC2 GOT2 ZC3HAV1 LUC7L SRSF1 COPS5 ACAA1 ACTN4 SSBP1 MAPK3 RAB21 PUM1 MYL6 PEX14 DSP KRT17 RIMOC1 IPO9 ACTBL2 H1-2 AKR1A1 XPO7 SERPINB12 BCLAF1 CCNB2 SUMO1 RBM12 MDH1 OLA1 SERPINH1 ZCCHC3 TFAM RCN1 MAT2A ECH1 COL6A6 ACOT7 ADSS2 ARGLU1 ACOX1 NUDT21 RRP12 CFAP20 EPPK1 RPL5 CCT6A CPSF1 SF3B4 TRIM28 PFAS COIL HSP90B1 ANXA11 TTLL12 DHCR7 GLUL BTF3 PDLIM1 RPL29 DRG1 VCP SF3A2 BLVRB RTCB RNASEH2C DNAJA1 TXLNA SNUPN MRTO4 CPOX STUB1 EIF4A3 AP3D1 TRMT112 SOD1 ACIN1 TLN1 HIP1R PRDX3 USP11 PUM3 MRPL47 SUPT16H ATP5PO PSMC2 RPS3 HSPA6 CKMT1A KHDRBS1 CDC20 COPS6 LCP1 PAFAH1B3 CAND1 SNED1 YWHAZ RAB2A HNRNPH1 HNRNPM ARPC2 PPM1G LGALS3BP SUB1 MYH9 DBN1 SUPT5H FUBP3 MCM2 HSP90AA1 CSDE1 ATP6V1E1 RPL10A AGL PPP4R2 SMYD3 RPL15 RARS1 PSMA4 PSME3 DNAJB11 EIF2AK2 DDX46 ARID4B ABCD3 MDH2 CYCS MSH3 ILKAP ERP44 MAP4 RANBP3 NELFE GALK1 COX4I1 ALDH18A1 HSDL2 SLC25A11 HSPH1 ZNF587B RPS25 TCP1 DTYMK TMEM43 GART USP5 RFC2 TPM3 RPL9 SF3A1 SF3B6 GTF2I FKBP3 APIP TMA7 FBXO22 SRRM2 NUDT5 PDAP1 DRAP1 CYB5R3 EIF3K AIMP1 RUVBL2 NPM1 EIF3E ACOT8 ETFA FAM120C ATP5F1B PPP2R5D TSNAX DSC1 RPS23 ZNF646 EWSR1 FAR1 SPG7 HSPA4 ANP32B RPS19 CCT5 SCFD1 LPCAT1 DDX21 KRT6C DKC1 UBA2 CDK4 PNN CUL2 MRPL38 PURA GARIN6 LDHB HSPA8 CAPRIN2 PRRC2A RAB14 ARHGDIA FLG TUBB4B DPYSL5 PYCR1 HSPBP1 TARDBP PSMD6 UPF1 DDX1 KRT15 QDPR NAXE GRB2 CAPZA2 DDX39A NAP1L1 OAT CCT4 KPLCE YBX3 EFTUD2 LTA4H XRCC5 SRSF7 TTC29 STAU1 RPL7 HP FMR1 RBM39 SMU1 NCBP3 DYNC1I2 VPS29 NPEPPS A2M DHX30 PDCD4 VBP1 ARF5 AP3M1 KHDC4 ABCF1 CPVL PSIP1 ME2 SLC25A17 HDGF YRDC EIF5B CPSF6 PIN4 TXN DDX17 CCDC124 PFN2 TYSND1 GPI COPA DCAF12 LUC7L3 PKM MT-CO2 RPS16 SRSF9 DDX5 ARCN1 HACL1 NARS1 ANP32A RALY RAD23B PPAT MOSPD2 HSF1 SPCS2 MCM4 PSMB2 TECR PRKCSH BUB3 YARS1 CHTOP TMPO MCM3 TNPO3 LDHA

Column: mmc3.xlsx-Table_S3_ORF1-Flag_co-IP-Gene_names
Caption: note, L1-ORF1p co-localized with both TUT4 and MOV10 in the cytoplasmic foci (Figure S4B; **Table S3**)  Table S3. Mass Spectrometry of a Single CoIP with L1-ORF1p-FLAG from a HEK293 FLP-In T-Rex Stable Cell Line, Related to Figure 4Analysis of the mass spectrometry results of the L1-ORF1p-FLAG co-IP and its relevant control performed using MaxQuant software. Only proteins specifically enriched in the L1-ORF1p-FLAG co-IP and not identified in the control co-IP are included
Genes (335): RFC2 PRPF3 GADD45GIP1 WDR11 ATP5PO SNU13 ISY1 RPA3 SRP14 RO60 SNX6 MRPS6 NUFIP2 PFAS HNRNPUL1 GTF2A1 MDN1 DDX42 THRAP3 MRPS11 CSRP2 HSD17B12 PLOD1 SNRPF ODR4 LARP4B MRPS18C CIAO2B SF3A2 PFDN4 FMR1 RBM12 SPIN4 MYO1C ACOT9 CALML3 PAWR APRT TRA2A DEK IVD MRPS21 MARCKS EIF2S1 CALN1 PABPC4 H1-10 USP39 TELO2 CNN3 FUBP3 SIN3A ACO2 CHTOP ZCCHC3 ARHGEF2 BCKDK NCKAP1 RAB7A RPL35 U2AF1 MRPS28 TSFM ADGRD1 PRRC2C MRPL10 MRPL19 MSI1 UCHL1 MYCBP ALDH5A1 UCHL5 CSNK2A2 SUPT16H FXR2 SEPTIN8 ME2 SF1 GRPEL1 TUBB6 DDX23 FXR1 PSMD9 THOC1 CHAF1B MRPS24 KRT6B YTHDF2 SMARCC1 SF3B4 DDX46 CSTF3 ACP1 RBM8A SNRNP40 MRPS5 CBX1 CD2BP2 ANP32E UBE2S DBNL YBX3 CD2AP MAP4 RPL26L1 PPIF PEBP1 PATL1 CTNNBL1 MRM3 PRPF40A PUF60 MRPS26 IGF2BP2 PRPF4 TOMM22 VDAC1 MSH6 LARP4 PPIH IRF2BP1 PURA LANCL1 RBM3 SNX2 CELF1 MRPS25 SRSF3 FEN1 DHX30 FKBP1A TARS2 MACF1 RBM42 RFC4 RBM27 LSM2 AASDHPPT ANXA5 ZC3H4 DPYSL3 JAK1 PRPF6 KDM1A NME4 SART1 GEMIN5 TSLIG3B CNP KGD4 TALDO1 MRPL22 NCAPD2 SSB RNPS1 DAZAP1 ARF4 TSLIG3A PDCD6IP AP3B1 ERC1 CDSN PSME1 SCO2 HDGFL2 TUBB4A PGAM1 MRPS18B PRC1 FHL1 PRRC2A HDHD5 EIF4A1 RAB11FIP1 ASS1 HMGA1 S100A11 TMED2 PAIP1 PPP1R12A TKT DPYSL2 HEXIM1 THOC5 DNAJC8 TFAM TSR1 CIRBP LASP1 RECQL PYCR1 ATXN2L UBR5 MRPL3 POLR2H LIG3 TPT1 CSNK2A1 DIS3 MEPCE BCKDHA ECI2 MAPRE1 XPOT RPS5 PNPT1 CPSF6 MACROH2A1 RBM12B LSM4 TPP2 PIN4 AQR UBAP2L STRBP AARS2 RAVER1 MOV10 GTF2F2 DDX1 MSN NARS1 API5 DHX38 ARID1A ADAR PLRG1 UQCRC2 RPL37A THOC6 UPF1 PKP1 TCERG1 SRSF5 TRIM25 GALK1 ACTL6A CLIC1 GSTP1 ALDOC THOC3 PDS5A PGK1 ECH1 YARS2 MRPL43 GFM1 AP3D1 DNMT1 PUM2 EIF5 ZC3HAV1 RPN2 RPS27L TAF5 ATP5PF HDLBP GRB2 HSPB1 EXOSC3 IARS2 TBCA ASPRV1 RAD23A MRPS14 PUM1 LARP1 ERP44 MRPS17 SSR4 EIF4H SART3 EPPK1 MCCC2 SNRPA1 NT5DC2 PPP1CB SNRPC RFC5 DCAF7 SRM MSI2 ACACA DRG1 EIF2S2 ANXA6 PURB TXLNA SOD1 RPS15 ZFR ACIN1 PLBD2 RPS29 NCBP2 HMGB2 SYMPK GLO1 MRPL46 SMARCC2 PGD DDOST SSRP1 LSM3 LUC7L3 MRPL53 THOC2 EIF4G2 RAE1 DSTN CTBP1 NBN CALML5 ALDH2 TNPO3 FDPS APEX1 TIMM44 ATXN2 DNAJA3 STAU1 MRPS15 RBM25 BLM CEP170 MT-CO2 HNRNPR RPA1 DNAJC7 GRSF1 SRPK1 NSF FAM120A CLPP DPYSL5
